Paper: PMC12037035
Gene lists read by software from the paper's tables and supplementary files (Rummagene). Names were converted to human gene symbols, whatever the organism studied; row order is not kept.

Column: pnas.2414002122.sd01.xlsx-data-Gene_name
Genes (768): SSB, ABCE1, RAB1B, ATP6AP1, ARF5, RPL10A, EIF4A2, HCLS1, NAMPT, HLA-DQB1, PEA15, RPS15A, APRT, SEC16A, HNRNPU, HSPBP1, RPS5, EPPK1, EEF2, PPIB, TAGLN2, RBP3, EIF4E, BCCIP, HNRNPA0, DPCD, HDAC2, FARSB, ATAD3C, CHMP4B, HLA-DQA1, MRPL10, CALR, AFG3L2, ECHS1, DCUN1D5, RAB3GAP2, OXSR1, PGLS, OTUB1, SDHB, RPL18A, CD79B, ANXA2, MCM2, CCNB1, KIF11, USP39, CSNK2A1, EIF3L, CPSF7, COX5A, CORO1C, BZW1, IMPDH2, RFTN1, SEC61B, TPP2, EIF3C, ATP6V1H, EIF2S1, PPP1R12A, ABCF2, EIF3G, ANXA4, ARPC1B, B2M, GNPAT, EIF3F, TSNAX, TLN1, RACK1, CDKN2AIP, EBP, NSDHL, MT-ND2, RPL5, LDHB, HNRNPK, SPCS3, RTCB, PREP, POR, HK2, NUDC, HLA-DRA, CHD4, EEF1D, MYL12A, TSN, BZW2, TMED10, PIP4P1, RUVBL1, ACAT1, STMN1, CSTB, RAN, RPL22, HAT1, GIGYF2, HLA-DPB1, HINT1, GRHPR, NME1, TXLNG, EIF4A1, IGL, CNDP2, POLD1, LDHA, TOMM22, CSTA, SMARCC1, PAPSS1, S100A7, ATP6V0D1, TPM3, SMARCD1, PSMD2, RPL24, CNOT11, DSG1, OXCT1, RPL8, POLDIP2, PSMD11, OCIAD1, XPO7, USO1, RNPEP, HSP90AB1, NMD3, CYCS, SPRR1A, LYPLA1, VDAC3, SPI1, XRCC5, NUP160, CAB39, XPOT, HSD17B4, LPCAT1, NDUFB10, PEF1, PRPF8, PNP, AP3B2, GLRX, TUBB4B, PSMD9, RPL29, TUFM, KPNA4, PES1, SLC7A5, CSE1L, TCIRG1, HSD17B11, NAA50, ALDH1B1, WAPL, CPSF3, PSMB10, TUBB, PFDN1, APEH, IDH1, DCTPP1, CUTC, CANX, CMPK1, DHX9, MT-ATP6, IARS2, NDUFS8, NUP205, MRPS6, CAD, CSDE1, BASP1, PDCD2L, EIF6, FIS1, HADH, NUP93, PSMD4, IDE, CD19, ME2, HSPA1B, RGS10, HNRNPA3, DECR1, RPS20, RAB8A, SFPQ, PRKDC, S100A8, CUL1, ILKAP, KPNA2, NDUFA8, PSMB4, RPS27, ATP5ME, SMNDC1, ENO2, LAMTOR4, CFAP20, MRPS2, CCT5, XPO5, TAPBP, HSP90AA1, SET, NELFA, FKBP1A, FXR1, RUVBL2, FABP5, EIF3H, LRRC23, GCN1, FEN1, ERO1A, ATP6V1C1, IMPA1, CRYBG1, ACAD9, COPS7B, GOT1, PKM, ADSL, CYP51A1, PFDN2, DDX39A, BANF1, UBXN4, RIDA, OCIAD2, RPA2, KDM3B, ADSS2, TMX2, VDAC2, MRPS9, HGH1, RPL3, KCMF1, COPG1, OSBP, RPL6, TIMM44, DNAJA2, LAGE3, DPY30, NUP37, EEF1A2, UBE2I, UBXN7, SLC25A3, HSD17B12, HLA-DRB1, TPT1, NAA15, SERPINB4, RAB5C, SF3A1, NCBP1, LY6D, RPS3, EIF3E, NPM3, PSMD14, TARDBP, MAP2K2, DCD, SRP14, OPA1, DDT, GTF3C3, NUDT5, MPST, BAG6, FAF2, H3C15, VPS35, GM2A, MDH1, PPP5C, EIF3B, DDRGK1, LYAR, EIF1, PAFAH1B2, RPL4, ATP6V0A2, BTK, BCAT1, LAMTOR1, RPS18, IFRD2, ALDH9A1, TUBB3, FAM162A, SNRPA1, PPIH, HMGB2, ARCN1, SKIC8, DLST, NCAPG, ACTA1, VCL, SMARCA4, TRMT1, MT-CO2, VASP, DRG1, DDX3X, PAIP2, AHSA1, TRIM28, HIBCH, ATP6V1G1, G3BP1, WBP2, FBH1, PSMC2, MAPRE1, SYNGR2, AKR1A1, RPS9, YTHDF2, RAB21, RPS15, GSTP1, COPB1, ADRM1, DNAJA1, SEC24A, PIP, PSMA7, GNB1, YWHAH, CHCHD2, APEX1, RRM2, UBLCP1, ACTN4, PYCR2, PDIA4, TRMT61B, H2AC14, NUDCD3, CTPS1, FKBP3, EIF5A, KPNB1, KRT1, RPL38, IGF2BP3, ATP5F1B, NUCLEOLIN, PSMB5, ARPC3, FASN, ZMPSTE24, ATP5F1A, KPNA1, MARCKSL1, YWHAZ, SERPINB3, HMGB1, RPL35, COPS3, ECPAS, IDI1, MSN, COPA, HARS1, PRKCSH, CCT2, RPS6, CDK9, RAB10, CCT4, MYCBPAP, H3-3B, IARS1, GCLM, MRPS31, TKT, YWHAG, HLA-C, HNRNPF, FKBP4, ASCC3, CD79A, DNAJC2, ATP6V0C, CDC123, SDHA, IPO11, PFN1, TXNL1, RPL37A, PSAT1, TXN, PTCD3, HSPB1, SFN, RPS23, TALDO1, NPLOC4, MIF, LIMD2, EIF2S3, EIF1AX, NRXN2, UBE2M, MTX2, CPNE3, PSMD13, TBC1D5, SNRPD1, NCAPD2, OAT, TRIP13, EZR, RPL21, XPO1, ETFB, BPNT1, TWF2, ACO2, COX4I1, RPL34, EHD1, MTREX, JAGN1, CDK1, SERPINB12, FBXO11, LRPPRC, PTPRCAP, CCAR1, SNRPB2, MOB1A, KDM1A, AZGP1, PCNA, ALDOA, RPL15, S100A5, FANCI, TUBA1B, YBX1, PRDX1, LRRC47, SRP19, RPL35A, DCK, LETM1, MCM6, TMEM59, CSNK1A1, YWHAQ, RPS10, SNRPF, H4C1, AP1G1, GAPDH, PRPSAP2, TFRC, ISOC1, DDX1, LYZ, DCTN2, RRAGA, RPL11, PPA1, BUD31, PABPC1, IPO9, SRP72, RPS17, PSMB2, SOD1, LAMTOR2, SNRNP200, RPL36AL, GANAB, PSMC4, RRM1, TOMM70, DNM3, TCEA1, BCL2L1, SRPK3, PDIA3, VPS45, RPS13, GRK2, HSPA8, IPO4, IDH3A, RPS28, PDCD6IP, GPI, KPNA3, SNRPD2, DCXR, HLA-A, MAGOH, APOA1, RAB7A, IDH3B, SAAL1, SLC25A6, RPL12, ERAP1, PSMB3, YARS1, ANXA5, HLA-DRB3, ACTG1, CERT1, PSMA6, TCP1, SFXN1, LSP1, STIP1, RPS16, PTMA, TRIM25, SRP9, RPL27, PSMF1, RPS8, RPL14, UQCRC2, USP4, RPS19, MTHFD1, ABRACL, VAPA, MDH2, COX7A2, AIP, DPM1, KARS1, MSH2, CORO1A, KPNA6, PRMT1, ELOB, SSR4, ATP6V1E1, PSMB6, STAT1, TIAL1, DMAP1, ELAVL1, FCRLA, RPS2, S100A9, ALOX5AP, TAP2, NDUFA10, HSD17B10, NAP1L4, HSPD1, MRPS35, ANP32A, SLC25A4, ERP29, MAIP1, TTLL12, NANS, ATP5MK, SEC31A, UBE2D2, VDAC1, GEMIN5, CLNS1A, DNAJC19, PHB2, CIAPIN1, EIF2B2, U2AF1, SREK1, EEF1G, SLC4A1AP, NMT1, ESD, NFKBIB, ECH1, COASY, BLMH, SRM, HSPA14, NDUFV2, DBNL, DNAJC8, CHCHD3, PRPF19, VCP, DNPEP, PLAA, RPS25, TRMT112, PUF60, ARHGDIB, AHCY, CASP3, MYH16, PLEK, AARS1, RANBP2, PTBP1, HSD3B1, PCBP1, DFFA, RECQL, COPS2, GTF3C4, AASDHPPT, FAU, SPRR2F, CD70, GART, HADHA, IPO5, EEF1B2, DYNC1H1, RPS11, RPS29, EIF3M, ARPC4, PDCD5, PFDN5, RHOG, PARK7, DDX46, RPL7, CD82, ERP44, PSMC6, LRRC32, SNRPN, GLRX3, RPL23A, CAPZB, ACADM, RPS26, RPL7A, YWHAE, PHB1, ARHGAP45, LARS2, TSFM, SLC29A1, MRPL28, TUBB4A, CD81, EFHD2, LRRC59, SNRPE, WARS1, DDB1, IGF2BP1, COPS7A, PNO1, STAT3, PTPN6, MPC2, DDX6, CCT8, USP10, TMOD3, ACTR2, GARS1, TELO2, POLR1C, ANXA6, PSMA1, MYH9, HLA-B, MYH10, TGM3, RFK, EIF2B1, MTPN, G6PD, MARS2, ATP5PO, PSMB9, PRKAR2A, NARS1, RAC2, CTSD, DSP, EPRS1, PACSIN1, ATP6V1B2, ACTR3, ATP6V1D, NEDD8, LGALS7, HSPA5, LPXN, DHX38, PPP6R1, RPS12, PPM1G, C17orf75, P4HB, WASHC4, UBE2V2, GNAS, IPO7, VAMP8, PRRC2C, OLA1, MZB1, NFYC, SUPT16H, PAICS, CREG1, GDI2, CDC42, OSGEP, CAPNS1, PSME2, TMEM33, SLC25A5, CAPZA1, PPP1CC, UBE2N, LIG3, ATP5F1D, FDX1, DNAJC9, RPS7, IFI35, NDUFS7, CCT3, SH3BGRL, ICAM1, TOP1, EIF4B, TUBA1C, BYSL, RPL36, EIF4G1, IGBP1, RPA1, EEF1A1, SF3B1, RPL32, PHGDH, SEPTIN2, STRAP, SLIRP, CACYBP

Column: pnas.2414002122.sd01.xlsx-data-Protein_genes_symbol
Genes (1102): LYZ, COPS3, HGH1, CREG1, OCIAD2, PSMC6, WDFY4, OXCT1, ATAD1, PFDN2, CD70, ROCK1, RPL37A, CUL4B, TRMT61B, MAT2B, SRP19, IARS1, FADD, BTF3, CSE1L, TPD52, H3C13, RRM2, GSR, GAPDH, AFG3L2, TXLNG, USP16, WDR77, FNBP1, MAPRE2, AIFM1, NUP155, HNRNPR, APEH, PTGES3, ARF1, RIDA, SYPL1, XPO7, HK1, DDX1, MSN, DDX20, JUP, VDAC3, MAP1S, ERH, POLR2H, EIF4A2, BTK, SLC2A6, PDCD5, SSB, DCD, ELOB, FH, PSMB5, DCUN1D5, TUBB4A, DZIP1L, HNRNPA3, UBE2V2, YTHDF2, SNRPD2, HSPA8, ATP5ME, HNRNPH1, TNFAIP8, RPS9, NAP1L4, CNN2, CYB5R3, IPO5, IDI1, TUBB3, HSPE1, LDHA, ATP5MG, GEMIN5, RNPEP, PAIP2, UBE2M, SLC25A1, SUMO2, RPL35A, DDX39B, RPS23, ACTR2, VDAC1, CNDP2, UBA1, ATP6V0A1, RGS10, GOSR1, PSMC3, DUT, H4C16, DPYSL2, IDH2, DNPH1, SNRPD1, VAPA, RAB11A, ABHD11, ATP6V1C1, DHX36, UQCRC2, RPS12, RPL22, CDKN2AIP, DNMT1, DNAJA3, HCFC1, HAT1, COPG1, PPIB, RPS11, PSMB1, NPM1, UBLCP1, DDX46, YBX1, CD79B, RUVBL1, RAB5C, SKP1, YWHAG, STMN1, AHSA1, HMGB2, CLASP1, RTCB, ARHGDIB, EPHA7, SLIRP, MPC1, PITHD1, EIF3L, CYRIB, FAU, LAMTOR2, MAGOH, AGRN, GFM2, ALDH9A1, RPN2, GGH, ENO1, SERPINB5, AHCY, LAMTOR4, MCAM, PEBP1, ASCC3, HNRNPA2B1, CD81, RPL9, IARS2, PABPN1, PLIN3, SLC25A22, NAA15, PSMB3, CSTF2, CCT3, EIF4G2, HDGF, NSUN2, SYNGR2, DDRGK1, RPS17, SNRPE, KARS1, TOMM70, SPRR2F, CHMP4B, EIF3K, SUGT1, PFN1, MTX2, HNRNPK, CCNB1, RPS16, RPL35, CHORDC1, NAPB, CHCHD2, YWHAQ, SLC25A6, KIF11, PTBP1, ARFGEF1, ZBTB21, APOD, MYO1E, AIMP1, NME1, TPD52L2, CS, USP14, UBE2D2, RPUSD2, UNC13D, CASP3, GSTP1, DYNC1LI1, EEF1G, IMPA1, ATXN10, GAK, MCM7, MDP1, PHGDH, USO1, RECQL, CCT4, MIX23, DDX39A, USP10, STAT1, RPA1, EIF3M, TTC1, GOT1, HSPB1, ARPC5L, RPS7, PPP2R5D, PCNP, ECPAS, ATP5F1A, ASNS, RPL17, PSMA4, RPS6, EIF4A1, NANS, AGL, ARCN1, DIAPH1, HSD17B4, HSPH1, HNRNPAB, HADHA, CCT5, YWHAZ, NMD3, GLO1, TIAL1, LTA4H, USP5, ANXA4, ATXN2L, OSGEP, RPL10, ANXA11, TSFM, BST2, RRM1, MIF, EEF1B2, IMPDH2, BANF1, MTPN, B2M, DNAJA2, DENR, APEX1, HSD17B10, ALDH1B1, COPB2, RPS24, ABCD3, FKBP4, PSAT1, EPRS1, PDXK, SRM, TRIM56, IPO4, PFDN1, HNRNPA0, TXNRD1, NUP205, MRPS9, GSTO1, RPS3, ELAC2, CORO1A, PSMB2, GTF3C3, LGALS7B, EEF1E1, RPL34, TOMM20, EPPK1, ARHGAP17, RPL30, PPP6R3, EIF3F, TCEA1, UQCRFS1, ACSL1, KIDINS220, CAPZB, COX4I1, DNAJB1, ACAT2, ARPC2, PTPRC, TMPO, SEC23IP, TCP1, USP22, ATP1A1, DDT, PCMT1, ATP5F1C, RBBP7, BASP1, TBC1D13, DPP3, CCT8, RPL23, ATP5MK, LY6D, CHCHD3, LSM14A, UCHL1, KPNB1, STOML2, LETM1, PSMA3, KIF5B, RPS15, HSP90AA1, CLNS1A, TARDBP, PRDX1, S100A5, MED4, PSMD2, ILF2, CUL3, ANP32B, MOB1A, DCXR, AASDHPPT, NCAPG, CYP51A1, MRPS2, DSC1, RPL3, SERPINB12, PRRC2C, PTCD3, TUBA4A, EIF3D, SHMT2, ZC3HC1, PCBP2, SRP54, IDH3B, HNRNPD, DDB1, GLS, RPSA, FAM162A, FIS1, RAB1A, ATP6V1E1, ECHS1, ETF1, S100A7, CELF1, OXSR1, HSD17B11, CSDE1, RPL11, LAGE3, ERP44, YWHAE, CIAPIN1, PPIP5K1, RPTOR, LRRC59, LAP3, NFKB2, RPS20, ZC3H15, ELAVL1, ADK, C1QBP, TNPO3, SP7, ARF5, RPL12, PDE12, PSMD6, BLMH, SREK1, NDUFA10, RPL7, PGM1, SNRPG, ABCE1, RPL10A, HNRNPU, RTRAF, CFAP20, PUDP, UBXN4, ASMTL, LAMTOR3, ALOX5AP, RPL24, SRRT, HIGD1A, PSMC4, KHSRP, TUBB, GFPT1, USP11, THADA, SEPTIN9, CUTC, PRDX5, HSPA4, USP9X, VPS35, ZC3H12D, PIP4P1, CCDC47, GLRX3, MMS19, ANXA2, PRDX4, NCBP2, RAB21, TYMS, CALU, ATP6V0D1, EIF3J, RAN, VCP, SNRNP70, MTAP, ATP6V1H, CSNK2B, PKM, APRT, SYNCRIP, PTPN6, NLGN4Y, PAICS, TIA1, TBC1D5, GRN, NUP188, ARG1, TWF2, SLC4A1AP, CMPK1, CAP1, RPS8, EIF4B, RAB2A, ITGB2, RPS3A, RUVBL2, HSD17B12, NUP62, PSMD11, LPXN, EBP, ETFA, FDX1, CSTB, DDX17, PSMA7, HM13, ETFB, CENPE, PHB1, L2HGDH, IFI16, RAP1B, XPO1, LONP1, FKBP3, ATP6V1B2, SEPTIN6, FCRLA, NAA50, EIF3A, ANXA5, PSMB10, ATP6V1A, ATP2A2, NACA, AP1B1, PRMT5, HAX1, MS4A1, EHD1, SURF4, DLD, TSN, RTN4, TUFM, NADK2, NDUFA8, ERP29, RPL36AL, UCHL3, TRMT112, COX7A2, COPA, SRP9, RARS1, PSMB4, ISOC2, TAGLN2, VPS45, HSP90AB1, RPL29, ME2, SFPQ, RPS21, PDS5B, RAB1B, CACYBP, PRPF19, PSMC5, RPS28, FDFT1, NDUFS1, PABPC1, SLC7A5, GM2A, TELO2, NUDC, U2SURP, CAD, TOMM40, ACTA1, ILKAP, PAPSS1, MRPS31, ATAD3C, NPLOC4, UGGT1, DOCK2, RRAGA, RO60, RPL7A, CAND1, ELOVL1, CLTC, NTMT1, PIP, DCTPP1, TNPO1, POLDIP2, RAB8A, HSPA5, ZC3HAV1, CPNE3, IRAG2, LIG1, TALDO1, RAD50, RHOA, ATP6V1G1, RBBP4, EFTUD2, NUDCD3, RPLP2, YWHAB, COPB1, ATP6AP1, TAP2, NOLC1, SSBP1, ADSL, BUB3, PLCG2, XRN2, HCLS1, PDIA4, OTUB1, HACD3, UQCRC1, NARS1, APOA1, PNP, SSR4, EIF2S3, MDH1, PFKM, LIMD2, NUP37, ABRACL, SF3B1, SEC61A1, PSMD4, GMIP, HNRNPC, VCL, XPOT, PYCARD, FASN, EPB41L2, ZMPSTE24, TFRC, ADRM1, TPR, SMC4, NDUFS7, GRHPR, TRIP13, DFFA, SGTA, PABPC4, PSMG2, LBR, PPA1, COPS2, DSG1, NMT1, DRAP1, ACTR3, EIF2AK2, GSPT1, EDF1, RAC2, EEF2, SPTBN2, TRIM25, NEDD8, RAB7A, SFXN1, ARHGEF2, ERO1A, UAP1, FNTA, TMX2, MCM5, TTLL12, ROCK2, PCBP1, PSMD12, EIF5B, PRPS1, DHX9, PPP6R1, SET, EZR, RFC1, METAP2, RPS4X, RPL14, CAPRIN1, GTF3C4, UCK2, TUBB4B, CASP14, KDM3B, HNRNPL, TPT1, ATP6V0A2, IPO11, EIF1AX, SNRPD3, CYCS, SUPT16H, SYNE2, FDPS, KTN1, CKAP5, ATP5F1D, TMEM14C, RPL8, ALDH18A1, RPS25, PMPCA, NELFA, RBM14, PRORP, GTF2I, MRPS35, LRRC47, MARCKSL1, UBQLN1, DNAJC8, MATR3, CALR, C17orf75, S100A8, UBA2, SLC25A4, RHOG, EIF2B1, TES, PRIM2, NLRP2, H2AC14, SRP68, TSNAX, RRAS2, BAX, NASP, HNRNPM, PDCD6IP, DCK, SLC25A3, RPL36, ACLY, DPY30, TTC27, IGF2BP1, TLN1, UBE2L6, EIF2B2, EIF4H, SH3GLB1, BAG2, DNAJC9, GCDH, SLC3A2, KIAA1217, KPNA4, KHDRBS1, RPL28, EIF5, RBP3, PPP2CA, YWHAH, ANXA6, MAIP1, RPL23A, HNRNPA1, PEA15, LARP1, MYL6, PPP1CC, ZNF598, SRP14, BTF3L4, TMOD3, FARSA, WASHC4, ENAH, SOD1, RAVER1, CCAR2, UNC45A, MYH9, SH3BGRL, IDH3A, ACAT1, BSG, ENOPH1, RAP1GDS1, EEF1D, CLINT1, IPO7, CTSD, HMBS, WARS1, DSP, RPS19, PRKDC, SPRR1A, UQCR10, FABP5, CDC37, PCNA, HK2, PDCD6, OGFOD1, MAP7D1, SCAMP3, UBE2I, PARK7, DNM1L, KPNA2, UBXN7, SNRNP200, NUP160, BYSL, DARS1, LDHB, MCTS1, EIF1, FAF2, MCM6, SBDS, IFI35, PGK1, RACK1, TBCD, LYN, ATP5PD, YARS1, TBCA, MARS2, API5, KCMF1, RPS26, MZB1, FXR1, FBXO11, UPF1, TRAP1, NUP107, WASF2, GLRX, ARPC4, DPCD, CDK1, PARP1, PPP1R7, ATP6V0C, SPI1, HNRNPF, GMPS, PHB2, WAPL, CAB39, MYL12A, G3BP1, DYNC1I2, RAB10, LAMTOR5, RPLP1, CFL1, SMCHD1, NRXN2, MAT2A, AKR1A1, TUBA1C, CAPZA1, OAT, XPR1, RPL38, UBE2K, IKZF1, AK2, CLTA, CANX, MCCC2, FEN1, PDHA1, SEC61B, PHF6, CD37, OXR1, CCT7, GRK2, PRDX3, RPS2, FANCI, MRPS6, ISYNA1, UBE2C, MCM2, OSTC, RANBP2, BUD31, DNAJC19, RPL13, HMGCS1, NAA10, IDE, PPA2, RPS14, MAPRE1, NAP1L1, EIF4G1, PSMA6, CEP43, TGM3, GART, SAMHD1, ATP5F1B, DYNC1H1, PPIA, TMED10, VAMP8, NAF1, ILF3, EWSR1, HSPBP1, MTHFD1L, PHPT1, EIF4A3, ABCF2, RAD23B, NIT1, LYAR, PFDN5, NPM3, PSMD1, PRDX6, RAB3GAP2, OSBP, RPL26, RANBP1, CSNK1A1, EPHA6, RPS18, SERPINB3, XRCC5, THYN1, HNRNPH3, CCT2, LUC7L3, UBR4, PDCD2L, RFC2, SERBP1, CDC20, PSMC2, UBE2L3, TSLIG3A, OLA1, EIF6, YBX3, IGF2BP3, DAZAP1, ACTN4, OGFR, SF1, ATP5MF, HMGB1, ABCF1, SNRPF, GANAB, MTCH2, COPE, ENO2, COPS7B, AKAP1, PSMB8, RPL21, CRYZ, PNO1, XPNPEP1, DDX6, SMARCC1, PDHB, AARS1, TUBA1B, DNAJA1, FTO, MYH10, TATDN1, STRAP, CUTA, COTL1, PDIA6, DBNL, POF1B, BCCIP, TOP1, RPS29, PGLS, HSPA14, PSMC1, UBA6, NME2, CFAP97, NAMPT, PEF1, TUBA1A, DRG1, TPI1, ATIC, RPL4, PSMG1, NUDT5, STAU2, BZW1, GOT2, DCPH1, ABCA5, SPCS3, SMC3, ALDOA, XPO5, IGBP1, FKBP1A, GCLM, TAPBP, TRIM28, CDV3, LRRC32, MOV10, SLC25A5, BID, LCP1, MSH6, SMNDC1, ACOT7, TOMM22, EIF5A, COPS4, GPN1, IQGAP1, PGD, PDIA3, P4HB, CSTA, PLEK, DCTN1, ANP32E, UBE2N, RFK, PSMA5, TXNDC17, PTPRCAP, CD74, STAT3, HSP90B1, LRRC23, POR, MTREX, TXN, COX5A, AP1G1, IMMT, CD79A, RPS13, CDC42, ARPC1B, PSMD7, PDHX, DDX21, UBAP2L, CNBP, SFN, AZGP1, MRPL10, RPL18, NCAPH, HINT1, GPI, RPS15A, ST13, SEC24A, IPO9, RPA3, PTPN1, LARS1, PSMA1, TRIM21, CD82, FERMT3, FCGR2B, JAGN1, ARHGDIA, CHD5, ISOC1, LRPPRC, SNRPB2, EEF1A2, XRCC6, KPNA6, ANP32A, ACO2, PTMA, ELOC, LAMTOR1, CTPS1, EIF3I, PRDX2, DHX30, HADHB, PSMB6, RPS27, TCIRG1, LPCAT1, NUTF2, GDI2, HARS1, ATP5PO, CHMP7, ACTG1, EIF3E, RPS10, U2AF2, ARPC3, PSMD9, PGAM1, S100A9, PLAA, LARP4, SF3A1, EIF4E
